Paper: PMC12683628
Source: Rummagene, which extracts columns of genes from supplementary tables. Genes are given as human symbols even where the study used another organism, and not in the table's order.

Column: etm-31-01-13017.nxml-Table_II-Gene_symbol
Genes (11): FGF2, CRP, MMP9, INS, F7, MMP2, IL6, VWF, PLAT, F2, F5
